Paper: PMC5832417
Gene lists read by software from the paper's tables and supplementary files (Rummagene). Names were converted to human gene symbols, whatever the organism studied; row order is not kept.

Column: elife-30919-supp3.xlsx-Sheet1-Unnamed_3
Caption: panel A are in Supplementary file 2; all other protein accession numbers are in **Supplementary file 3**  Protein accession numbers for Figures 8B–D, 10 and 11
Genes (11): DHX29, DHX30, DHX36, DHX57, DHX9, MEIOC, TDRD9, YTHDC1, YTHDF1, YTHDF2, YTHDF3
